Paper: PMC2752811
Gene lists read by software from the paper's tables and supplementary files (Rummagene). Names were converted to human gene symbols, whatever the organism studied; row order is not kept.

Column: pgen.1000685.s001.xls-TableS1_SNPs_tested_for_associa-Gene
Caption: used a custom Illumina GoldenGate assay to genotype these SNPs in 96 kidney samples (**Table S1**)  SNPs tested for association with expression.(0.13 MB XLS)  Click here for additional data file
Genes (585): NDUFA5, GPC2, TMPRSS2, NDUFS2, AXL, STS, NDUFAF1, CCN2, MMP24, COL9A1, RPS8, UCP2, MMP28, BCAN, RPL24, LOXL1, LRPPRC, ATP5F1E, IMPACT, SP2, RPL14, NDUFA3, COX6C, CLNS1A, NDUFB6, MTR, RPS27, OAT, MFAP1, LAMC3, RAD54L, VCAM1, ECM1, LDHB, CALU, EBF1, LUM, CLCN1, TCTN3, HEXB, RPL9, MFAP3, COL14A1, DBT, MMP27, CLDN3, MYRF, GPR61, ANTXR1, ZBTB43, UCHL5, VWF, FMOD, TMEM38B, MTHFD1L, SERPINH1, LTF, COX8C, RPS5, CLCNKA, LIX1, SLC40A1, MATN1, CLCN7, ATP5PO, MMP20, ZNF711, FXYD1, CLCN3, SYTL2, C1QA, COL6A2, EMILIN1, RPL18, NDUFV2, ABCC3, COX4I2, USH2A, ADAMTS7, NDUFA6, ATP5MC2, TSPAN1, KLHL42, COL5A1, UQCRH, SPOCK2, RPL30, RPL27, CCL2, COX10, C1R, PALM, NDUFC1, MSR1, SLC12A7, GAD1, CSNK2A1, RPS17, DAG1, RPL13A, RPL37A, AMBP, COX5A, RPL13, CLDN8, TNC, EPYC, GATB, RPS14, ELN, COL17A1, RPL35A, COL27A1, PLOD3, RPS6, LAMA2, PDGFC, PPM1K, FBXO3, AK2, GABRA1, RAB34, UQCRFS1, HADHB, KLHL24, CLDN1, RPLP1, VARS1, A2M, HAPLN2, VCAN, ATP5MC3, ADAMTS10, CLCN4, TMEM92, TGFBI, MATN2, NDUFB1, CXCL2, POSTN, NOS1AP, ESRRG, RPP38, FMO5, COXFA4, SPG7, NUAK1, C1QB, GLRA1, ECM2, DRC9, MPPED2, MRAS, COX15, PELO, NAA35, URGCP, GABRA4, SOD3, LAMC1, CYFIP1, B4GALNT3, THBS4, ALDH6A1, LAMB4, GABRG3, NUDT4, KLHL3, POLR1D, MMP9, ATP5MC1, ATP5F1B, NDUFV1, NDUFS7, MMP26, ANXA1, ATP5PB, FA2H, GSTM4, COX7B2, RPL19, RPL27A, CDO1, RPL18A, ASNS, BHLHE41, CTTNBP2NL, MMUT, INHBA, UBD, MMP15, CKAP4, TBC1D9, RPS23, RPS25, RPS20, COX6A2, RBP3, TSPAN7, SDHD, NDUFS4, CLIC6, CHI3L1, LPL, C3, HSPA9, MMP19, GPC6, MAP4K3, COL6A3, UCP1, CPEB3, NDUFS5, ACER3, NDUFA7, SULT1C2, OMD, FLRT3, ADAMTS9, FBN1, PAPPA2, NDUFS3, PRICKLE1, RPL10A, RPN2, NRP1, IGF1R, LAMA3, PRELP, ADAMTS14, MAP4, RPL23, SLK, RPL17, ITGB6, AHCYL1, COX17, TPM1, RPL15, GPNMB, SMPD2, RPL36, VSNL1, RBMS3, EGF, UAP1, ASPN, RPL39L, RPL36AL, DPP3, MMP8, ADAMTS6, PKIB, RPL3, RPLP2, TIMP4, ATP5F1D, NDUFB8, RPS28, TIMP1, CCNB1IP1, CYCS, ANTXR2, ZP4, TNFRSF11B, RPL8, KERA, VTCN1, UBE2Z, SLC16A7, PLK2, TMPRSS4, AMT, NTN4, ADAMTS2, SDHB, NTN1, COL3A1, NFKBIZ, RPLP0, PCDHA1, RPL11, UQCC2, IFI27L2, ZFAND5, NNMT, GPC5, GHR, RPS27A, GABARAPL1, PCBP2, DSG2, DHTKD1, CLCA1, MCAM, PRB1, CEP70, ABCA5, TRIM47, COX6B1, ADAMTS5, CXCL14, EMID1, COX5B, SDHC, SLC12A5, GNAS, COMP, UCP3, SHANK2, RPS15A, MMP25, HAPLN1, AASS, PTPRO, ITM2C, SERPING1, NDUFA2, ADAMTS20, AATF, RPL7, RPL34, NDUFA1, MMP2, PRDX3, NDUFS8, RPL5, RHOBTB3, SPON1, ADAMTS3, RPL37, FBLN2, GABRA2, SLC4A10, KIRREL1, MMP7, VEGFC, GGT5, MIGA1, RPS4X, SKIC8, RPL39, ADGRG1, C7, RBM14, GMNN, PRKAA2, ARHGAP18, RAB40C, FHL1, NFYA, CLCN2, RPL26, CEP15, GFRA1, RPN1, MMP13, SPP1, RPL21, RPS16, NDUFS1, RPS2, TPD52, GPC4, LOX, LHFPL6, RPS15, SRR, ERICH3, CHRNA3, CRELD2, GPC3, UQCRB, COX11, PEG3, PAM, ADAMTS13, CDC42EP1, SLC12A2, HOMER3, RPL31, RPS7, BNC2, SOCS3, DELE1, COX7C, NDUFB2, EMILIN2, OXCT1, CHAD, GLRA3, GABRG2, NFIX, SYMPK, LAMB1, WFDC2, COL6A1, RARRES1, SPARCL1, RPL10L, LRRC2, COX7A2L, GSTA4, ISOC1, DKK3, NMUR1, MFGE8, PPP1R14B, NDUFS6, PHLDA3, PRUNE1, HIBADH, PTGR1, AMELX, TIMP3, WNK1, CLASP2, SERPINE2, PCSK7, THBS1, RPL36A, RPS10, RGS1, CAVIN1, THBS2, ECI2, CRABP1, ISLR, NDUFB10, ITPR1, ATP5PF, FBLN1, TIMP2, GOT2, RPL6, DLAT, CLIC4, NDUFA9, RPL4, USP31, COL1A2, DMP1, RPL28, ZCCHC24, COX7A2, RGS6, TPBG, ADAMTS1, COX7A1, PPP1R14A, GABRA6, COL9A3, MMP3, SCN5A, RPS11, RPS12, RPS21, RPL12, TBCB, THRB, GLRA2, MTO1, GPC1, LTBP4, CXCL6, TMEM200A, NYX, DCDC2, GABRP, RPS29, GABRA3, PHYH, GLRB, PIGR, RPS27L, UQCRC2, CLCN6, ADAMTS12, ATP5F1C, NDUFA8, KNG1, TFPI, CLIC5, RPL41, NDUFB9, SETD7, MPC1, ARHGAP1, COL1A1, NDUFC2, CDH11, TMED3, NEBL, RPL26L1, LAMA5, COL9A2, ATP5F1A, PI3, BMP7, CTHRC1, NDUFAB1, NDUFV3, EFEMP1, PTGER3, RPL38, RPS13, MYOF, BCKDHB, MATN3, RFTN1, PGM2L1, TMEM243, MMRN2, NDUFB5, PROM1, ATP5MF, FLRT2, C1S, FAM171A1, ANXA2, RPS18, RPS9, MMP11, CLIC1, RPS26, TXNDC5, GPHN, NNT, RBP1, COX6A1, MEPE, HGF, AEBP1, NTNG1, RPL35, RPS3A, ABTB3, SLC1A3, MYDGF, POLE4, SLC22A23, FN1, FLRT1, FEZ2, DSPP, DCN, MMP16, DEGS1, COX4I1, GGA2, RALGPS1, GABRG1, RPL22, COL15A1, BGN, COX8A, CTH, MMP12, ADRA2A, CLCA2, LAMB3, RPS24, RPL32, ZP2, ANOS1, LDLRAD4, SRP9, PPFIA1, MMP1, OSMR, LTBP2, RTN4, LEPR, ATP5PD, TECTA, ADCY1, RPL10, SSR4, NDUFB4, LTBP1, RPS3, HAS1, CFB, CLCN5, STAB1

Column: pgen.1000685.s002.xls-Sheet1-Gene
Caption: found 16 SNPs in 12 genes associated with total expression level (Linear Regression, p<0.001, **Table S2**)  Total expression associated SNPs.(0.02 MB XLS)  Click here for additional data file
Genes (12): TXNDC5, POLR1D, ATP5PB, CFB, COL15A1, ANTXR1, RPS26, RPS9, ZNF711, COX7A2L, RPS18, RPL12

Column: pgen.1000685.s005.xls-TableS3_commonASE_txt-Gene
Caption: genes showing allele-specific expression found by our study were also found in previous studies (**Table S5**)  Common allele-specific expression across studies.(0.02 MB XLS)  Click here for additional data file
Genes (16): MMP7, LTF, FBLN2, C3, LAMB1, MMP9, SLC16A7, SP2, RGS6, MTR, COX7A2L, MFGE8, MATN2, MMP8, CLIC6, LAMC1

Column: pgen.1000685.s004.xls-TableS2_SNPs_tested_for_associa-Gene
Caption: normal kidney aging. We genotyped a total of 2038 SNPs within these 101 genes (**Table S4**)  SNPs tested for association with kidney aging.(0.15 MB XLS)  Click here for additional data file
Genes (95): FA2H, MFGE8, LPL, GLRB, MMP20, MTR, PDIA4, CHRNA3, MATN2, MMP25, SOHLH2, LAMA3, LAMB1, CFB, RARRES1, FMO5, GOT2, SLC16A7, PHYH, COL17A1, KERA, RPL12, CXCL14, FN1, ADRA2A, TMEM92, HIBADH, ANTXR1, COL15A1, PGGHG, ADAMTS5, RHOBTB3, C7, POLR1D, GPNMB, OSMR, CLIC6, PTPRO, TPD52, THBS4, COL6A3, RGS6, RPS18, RPL15, IGF1R, PLK2, MMP7, GPC5, ATP5PB, LTF, MMP3, LIX1, COX7A2L, MMP8, SPARCL1, FLRT2, DCN, SACK1F, TXNDC5, EGF, MPC1, PAPPA2, GABRA4, GABRG2, MATN1, DSPP, RPL28, HAPLN1, ADCY1, SPP1, PRICKLE1, CLCA1, MAP4, MMP9, PEG3, TGFB2, NDUFAF1, LAMC1, GPR61, RFTN1, SMPD2, ACER3, ATP5F1C, GABRP, C3, LDLRAD4, TIMP3, SP2, ECI2, AATF, NDUFC2, RPS9, FBLN2, GPC6, POSTN

Column: pgen.1000685.s003.xls-Sheet1-Gene
Caption: In total, 105 eSNPs in 93 age-regulated genes were detected (**Table S3**)  Allele-specific expression associated SNPs.(0.04 MB XLS)  Click here for additional data file
Genes (89): NDUFAF1, LTF, C3, CFB, RPL15, DCN, LPL, MFGE8, MMP7, COL17A1, SOHLH2, LIX1, GABRP, MATN2, GPC6, GPC5, PHYH, OSMR, MMP25, GOT2, PRICKLE1, NDUFC2, ADCY1, EGF, RFTN1, PAPPA2, ECI2, PTPRO, PLK2, ATP5F1C, GPR61, RHOBTB3, TMEM92, PDIA4, THBS4, GPNMB, HIBADH, PEG3, ACER3, POSTN, MMP20, ADRA2A, PGGHG, TPD52, GABRG2, FBLN2, MMP9, SPARCL1, IGF1R, AATF, RPL28, FLRT2, SP2, MPC1, KERA, MTR, MMP3, MAP4, COL6A3, FA2H, RGS6, LDLRAD4, FN1, CXCL14, SPP1, SLC16A7, TGFB2, MMP8, CLCA1, HAPLN1, FMO5, C7, TXNDC5, CLIC6, LAMA3, RARRES1, MATN1, COX7A2L, CHRNA3, GABRA4, TIMP3, LAMC1, ATP5PB, SACK1F, GLRB, LAMB1, SMPD2, DSPP, ADAMTS5
